Source: Rummagene, which extracts columns of genes from supplementary tables. Genes are given as human symbols even where the study used another organism, and not in the table's order.

Genes (7): FOXK1, KIAA0513, NMNAT2, PRKCB, RACGAP1, STRIP1, YPEL2
Column: 50-2-E112.nxml-Table_3-Gene

Genes (14): C14orf132, DNM3, DPEP1, ERN2, KCNH5, LMOD2, MAML1, OR11A1, OR4D5, PCED1B, PUM2, PUS1, S100PBP, SMAP1
Column: JPN-240126-at-1.pdf-1-CAMK4

Genes (14): ADAM12, CLTC, FCHSD1, FGF12, NR1H2, PDLIM1, POC1A, PRKDC, PRSS36, SPTBN1, SUFU, TBC1D8, WDR7, WDR72
Column: JPN-240126-at-1.pdf-2-AC0086411_ANXA6

Genes (14): AIPL1, COL22A1, DEFB134, DNAJB12, ISG15, ITPRID1, MYO5C, NFAT5, PIAS1, PROCR, SEPTIN9, SRARP, WWC1, ZNF92
Column: JPN-240126-at-1.pdf-3-PATE2

Genes (10): ANAPC5, DENND1A, HIVEP3, LAPTM4B, NPAS3, PDE10A, SAMD3, SNX9, SPAM1, TRIB3
Column: JPN-240126-at-1.pdf-4-Unnamed_0

Genes (14): ADGRF5, BBOF1, CDC16, CENATAC, FANK1, IRAG1, KNTC1, LONP2, NEDD9, OSBPL3, RGS12, SEPTIN11, SLC18A1, SMYD3
Column: JPN-240126-at-1.pdf-5-C19orf18

Genes (17): ARID1B, ATXN10, BRD3, CXCR2, DENND4A, DLG1, ENTPD1, GAST, MBD4, MUL1, PACRG, RCAN2, SLC39A11, TTC23, ZFAND3, ZNF436, ZNF461
Column: JPN-240126-at-1.pdf-6-AC0928022

Genes (11): CFAP251, ETF1, GMPR, NAA15, NKIRAS1, OR7E24, PLA2G1B, RAP1A, RHOT1, SLC25A33, TFIP11
Column: JPN-240126-at-1.pdf-8-GABBR2

Genes (13): ACCS, AFAP1, C3orf85, CRYBB3, DEFB123, ENTREP1, IRAK3, MAPK10, PDE4D, POLR1B, SPEG, ZBTB10, ZNF70
Column: JPN-240126-at-1.pdf-9-TTBK2

Genes (13): ADCY9, AGPAT5, BTBD9, CRTAP, FAM3C, FOXK1, MARCHF1, NLRC5, RB1, RBM45, TRHDE, UBLCP1, USP42
Column: JPN-240126-at-1.pdf-10-COP1_SCARNA3

Genes (16): DOCK3, ISG15, KIAA0930, KIFC3, LCE2D, MRPL42, MVP, NCALD, NWD1, PFN2, RTP4, SCAF8, SIPA1L3, TAF11L3, TRAPPC9, UVSSA
Column: JPN-240126-at-1.pdf-12-VAMP3

Genes (16): AOC1, CDHR2, CDKL1, CELSR1, DLGAP2, DNAH17, LRCH3, MCU, NCOR2, RALGAPA1, RERG, SORBS1, ST6GALNAC3, TTLL9, ZNF148, ZNF250
Column: JPN-240126-at-1.pdf-13-AL6459412_HLA-DMB

Genes (13): BEND3, CCDC88A, CCHCR1, DAPL1, GEMIN6, GRK4, GSE1, MRTFB, PTK2, RALGPS2, SWAP70, USP45, UVRAG
Column: JPN-240126-at-1.pdf-15-DCLRE1B

Genes (12): ARSG, CABP1, CRYBG2, EFCAB10, ERCC6L2, KLK3, OR14A16, OTOF, PRSS8, RPF2, TVP23A, ZNF488
Column: JPN-240126-at-1.pdf-16-GATM

Genes (14): BSPH1, CBFB, DLGAP4, LIPG, NRCAM, SIPA1L2, SLC30A6, SPATA45, SSBP2, SUFU, TRAPPC9, TXNRD3, UVRAG, YPEL2
Column: JPN-240126-at-1.pdf-17-DAZL

Genes (15): AFF1, ASB10, CALHM3, CATSPERT, COA1, DGLUCY, MAEL, MARCHF5, MICB, PDZD2, R3HCC1, RBM19, TLE2, ZDHHC5, ZFAT
Column: JPN-240126-at-1.pdf-18-AC0102452

Genes (12): BEND6, CAMTA1, EML1, EXTL3, FMN2, KNL1, MROH6, MYH15, PAFAH1B1, PDE4D, RGS12, SNTG1
Column: JPN-240126-at-1.pdf-19-Unnamed_0

Genes (12): CLEC20A, CLRN3, DIAPH3, GNPTAB, IL2RB, LARGE1, RERE, SH2D2A, SPATA2L, STRIP1, TSLIG3C, ZSWIM5
Column: JPN-240126-at-1.pdf-20-AL3549932

Genes (16): BATF, BRI3, CERT1, CFAP70, CHD7, DAB1, FGA, GYS1, HBS1L, KCNAB2, MKLN1, MTIF2, PRKAG2, QSOX1, TMIGD2, TTYH1
Column: JPN-240126-at-1.pdf-21-Unnamed_0

Genes (12): ACADSB, ADAMTS6, ARHGAP26, ASAP1, CUBN, MSH2, PIP4K2A, PTS, RPS6KA2, SLC44A5, SYNE2, VSNL1
Column: JPN-240126-at-1.pdf-22-PLEKHG4

Genes (13): ADCY2, ASTN1, C1orf210, CABCOCO1, CDC42SE1, CDH4, CDK19, DIP2C, HSD17B6, LSM2, SLIT3, ST6GAL1, TMEM177
Column: JPN-240126-at-1.pdf-23-ZNF557

Genes (14): CDK5RAP2, EXOC2, FAM151B, ITGA7, LDLRAD3, NFKBIZ, POLD3, PPP1R1B, RGS6, RTKN, RXFP1, TRIM69, UBR2, XPO6
Column: JPN-240126-at-1.pdf-24-Unnamed_0

Genes (11): CATSPER2, KLHDC1, KLHL27, LARGE1, LGALS4, MCF2L2, NAA16, OOSP4B, RFWD3, SENP7, SLCO2A1
Column: JPN-240126-at-1.pdf-25-AC0993421

Genes (11): BICD1, CPN1, CYSLTR2, EFNA2, EMX1, GDI2, HVCN1, KLHDC1, PCNX1, PSEN1, ZBTB45
Column: JPN-240126-at-1.pdf-26-CROCC

Genes (11): ARHGEF7, C1QTNF9B, EIF4EBP1, GGA2, KCNQ1, ODF1, PDK1, RALBP1, TCEA2, TEX264, XKR4
Column: JPN-240126-at-1.pdf-28-AP0003471_GUSBP11

Genes (12): E4F1, ERICH1, FER, GATD3, KIF26B, LIMS2, LONP1, OR7C1, PCGF5, PGR, RELL1, ZNF280B
Column: JPN-240126-at-1.pdf-30-AP0023362_PPFIA1

Genes (12): ARRDC2, BHLHE23, CAMTA1, CCDC57, CDK17, DUXA, OR1A1, POLR1B, SEMA6C, SLIT3, SPATA7, TBC1D1
Column: JPN-240126-at-1.pdf-31-AL5962232_HK1

Genes (15): ACOT7, ANXA4, ASTL, FADS6, FAM131B, FANCD2, GPRC5C, KIAA0513, KRAS, MSH2, PAM, RET, SIL1, SYTL2, TDRD1
Column: JPN-240126-at-1.pdf-32-SH3BP4

Genes (12): CMPK1, GLMP, HTR3B, HYAL4, JHY, NEK10, RIIAD1, SCART1, TOP2B, TOR1B, TPK1, UNC93B1
Column: JPN-240126-at-1.pdf-33-LRRC52-AS1

Genes (11): ADA2, AKR1E2, ALOX5, ARHGAP45, CSMD1, LTBR, MGMT, P2RX2, RUNX3, SPG7, SYDE1
Column: JPN-240126-at-1.pdf-34-AAAS

Genes (10): CDCA7L, FRMPD2, KLHL12, SMUG1, TMCC1, TRIM17, TSPAN3, TTC39C, YBX3, ZNF273
Column: JPN-240126-at-1.pdf-35-NCR3

Genes (12): AGK, CDC27, CHD9, COMMD1, CUL3, DNAJB6, IP6K2, LAP3, PRKCB, RALGAPB, STXBP6, ULK4
Column: JPN-240126-at-1.pdf-38-ZNF778

Genes (11): BIRC6, CGNL1, CPED1, DHX37, FER, GSK3B, NDUFB9, PIANP, SUCLA2, UCP3, ZBTB42
Column: JPN-240126-at-1.pdf-39-TMEM267

Genes (12): CCBE1, FAM234A, MYH10, SLC22A15, SNX13, STK17B, TAF4B, TBC1D1, TBL1XR1, TMEM65, USF3, ZC3H18
Column: JPN-240126-at-1.pdf-40-CUTA

Genes (12): ACACB, ARHGAP10, BLCAP, CCDC125, DNAJC6, ELAVL3, KCNJ4, MAFB, PEX10, PRKG1, SDK2, STK32C
Column: JPN-240126-at-1.pdf-42-PLEKHO1

Genes (15): ABI3BP, ATG14, CHST11, HLA-C, ISYNA1, KIFC1, NOD1, PGBD1, PLEKHG2, PLXNA4, PSMD12, RAB20, RCOR1, SLC35B4, TFAP4
Column: JPN-240126-at-1.pdf-43-AC0848791

Genes (16): ALKBH7, ARHGEF7, CPAMD8, CPD, DNAH10, EPHB2, NRG2, OR5A1, PHAX, PLSCR4, PPFIBP1, PXDNL, RIMBP2, TERF2, TGFBI, TMEM101
Column: JPN-240126-at-1.pdf-44-NFATC4

Genes (14): ALPK2, CDC42EP4, ELOVL7, IPO11, LRP1B, MRPS22, NPLOC4, NRDE2, NUDT6, P2RY2, PLCD1, SCUBE3, VAMP1, VIPR1
Column: JPN-240126-at-1.pdf-45-LCMT1

Genes (8): CELSR1, IRAK3, PROCR, SFMBT1, SLC4A2, SYDE1, VAMP3, ZNF398
Column: JPN-240126-at-5.pdf-1-FAM174B

Genes (8): EXOC2, FER, FOXK1, GDI2, PLEKHD1, TAGLN2, TPK1, ZGPAT
Column: JPN-240126-at-5.pdf-2-ZNF92

Genes (9): ARFRP1, DNAH10, NDUFB3, PNPLA7, PTGDR, TOX2, UBLCP1, ZDHHC5, ZNF8
Column: JPN-240126-at-5.pdf-3-ANKRD54

Genes (9): AKR1E2, CRYBG2, DECR2, HECW1, LRRC8D, MRPL41, PLEKHG2, RACGAP1, S100PBP
Column: JPN-240126-at-5.pdf-4-PUM2

Genes (9): ALKBH7, CDK5, CRTAP, E4F1, EFHD2, EML1, FBXL7, HSD17B6, P2RY2
Column: JPN-240126-at-5.pdf-5-ITGA7

Genes (9): ANXA6, BLTP3A, GPD2, GPRC5C, LIPG, RIOX1, SYTL2, USP2, ZSWIM9
Column: JPN-240126-at-5.pdf-6-BLZF2P

Genes (7): DNM2, ELOF1, JHY, KIAA1755, REXO5, STK10, TMEM168
Column: JPN-240126-at-5.pdf-7-ZNF721

Paper: PMC11975397
